Source: Rummagene, which extracts columns of genes from supplementary tables. Genes are given as human symbols even where the study used another organism, and not in the table's order.

Genes (25): CDKN2C CCND2 IL6 IL10 TP63 TP53 CASP3 CDKN2A BAX MMP9 CCNE1 NLRP3 IL18 RB1 CCNE2 CCND1 TIMP1 KRT12 CASP1 IL4 ABCG2 KRT3 CASP7 E2F2 MMP3
Column: 41598_2025_96919_MOESM1_ESM.docx-0-Target_gene

Paper: PMC11986071
